Gene lists read by software from the paper's tables and supplementary files (Rummagene). Names were converted to human gene symbols, whatever the organism studied; row order is not kept.

Genes (17): AHR, ETV5, FOS, FOXF1, JUN, KLF4, MAFB, MITF, NFIC, NR2F1, NR3C1, SMAD3, SMAD4, STAT5A, TBX3, TFAP2A, TFE3
Column: main.nxml--Unnamed_0
Caption: represented the Hyperpigmented (H) phenotype (highlighted using pink arrows) as previously reported20 (Figure 2A, **Table 3**)  PCA coefficients for Figure 2AHRNFICFOSKLF4FOXF1JUNSMAD3MITFSMAD4MAFBNR3C1NR2F1STAT5ATBX3TFE3ETV5TFAP2A

Paper: PMC9678737
